Paper: PMC10806268 (part 44 of 167)
Source: Rummagene, which extracts columns of genes from supplementary tables. Genes are given as human symbols even where the study used another organism, and not in the table's order.

Column: mmc5.xlsx-h_all_v2022_1_Hs_symbols-Unnamed_124
Genes (1526): ABCA12, ABCA2, ABCB1, ABCB11, ABCB9, ABCD1, ABCD3, ABHD17B, ABITRAM, ABL1, ACAA1, ACACB, ACADM, ACE, ACIN1, ACKR2, ACOX3, ACP4, ACSL1, ACSL3, ACSL4, ACSL5, ACSS1, ACTG1, ACTL6A, ACTN3, ACVR1B, ACVR2A, ACVRL1, ADAMTS17, ADAMTS5, ADAMTS7, ADAMTSL3, ADAR, ADCY8, ADCYAP1, ADCYAP1R1, ADGRB1, ADIPOQ, ADM, ADM5, ADORA2A, ADRA2A, ADRA2B, AFF2, AGFG1, AGK, AGPAT3, AK5, AKAP13, AKAP5, AKAP9, AKNA, AKR1E2, AKT1, AKT2, ALDH6A1, ALG13, ALPK2, AMBRA1, ANAPC2, ANGPT1, ANO6, ANO8, ANXA1, AP2S1, APBB2, APOB, APOBEC3A, APOE, APOH, APOL1, APP, AQP5, AREG, ARFIP2, ARG1, ARHGAP21, ARHGAP40, ARHGAP42, ARHGAP6, ARHGEF2, ARID2, ARL13A, ARL8A, ARMC12, ARMC5, ARRB2, ASIC1, ASIC2, ASIC5, ASPH, ATF2, ATF6B, ATF7, ATF7IP, ATG4D, ATG5, ATP11B, ATP13A2, ATP1A2, ATP2A3, ATP2B2, ATP2B4, ATP2C1, ATP5PD, ATP5PO, ATP6V1E1, ATP8B1, ATP8B4, ATPSCKMT, ATXN3, ATXN7, ATXN7L3, AURKA, AURKB, AVP, AWAT2, AXIN2, AXL, AZU1, B3GALT4, B3GNT8, B4GALT1, B4GALT5, BAG2, BAG3, BAIAP2L1, BAK1, BBS7, BCAR3, BCL11A, BCL6, BCL7B, BCL9L, BCR, BECN1, BGLAP, BHLHE23, BID, BIN1, BLM, BMAL1, BMP4, BMP5, BMP6, BMP7, BMP8B, BMPR2, BOK, BRCA2, BRD2, BRD4, BRD8, BRS3, BTG2, BUB1, C18orf54, C2CD3, C2CD5, C3, C8G, CACNA1E, CACNA1I, CACNB2, CACNG7, CACTIN, CADM1, CALCOCO1, CALM1, CALM2, CALR3, CAMK2A, CAMK2B, CAMK4, CAMSAP3, CAPN10, CAPN2, CARD11, CARD16, CARD9, CARMIL1, CARNS1, CARS1, CASP3, CASP4, CASP8, CASQ1, CATSPER2, CAV1, CAV2, CBARP, CBR4, CBX6, CCDC13, CCKBR, CCL19, CCN1, CCN2, CCNT1, CCNYL1, CCR2, CCR3, CCR6, CCS, CCT3, CCT4, CCT8L2, CD200, CD209, CD27, CD274, CD34, CD40LG, CD81, CDC14C, CDC25A, CDC26, CDC7, CDCA5, CDK1, CDK20, CDK4, CDK5RAP1, CDKL5, CDKN1A, CELA2A, CELSR2, CENPS, CEP44, CEP55, CEP63, CFHR5, CFTR, CGNL1, CHD3, CHMP1B, CHMP2B, CHMP3, CHMP4A, CHMP5, CHN2, CHODL, CHP1, CHPF, CHRM3, CHRNA7, CHRNG, CHSY3, CIITA, CIRSR, CISH, CLASP1, CLCN4, CLDN1, CLDN3, CLDN4, CLEC4E, CLIP1, CLIP3, CLRN1, CLTB, CNGB1, CNIH2, CNNM1, CNOT1, CNOT8, CNTF, CNTN2, CNTROB, COBL, COL15A1, COL18A1, COL4A1, COLEC11, COMMD1, CORO1A, CORO1C, COX11, COX19, COX4I1, COX4I2, COXFA4, CPEB2, CPLX3, CPT1B, CR1, CRADD, CREB1, CRHBP, CRKL, CRLF3, CRTC2, CRYAA, CRYAB, CRYGS, CRYZL2P-SEC16B, CS, CSDE1, CSF1, CSF1R, CSF2RB, CSMD3, CSNK1D, CSNK2A2, CSNK2B, CSPG4, CST5, CST7, CSTF2, CSTF2T, CSTF3, CTBP1, CTBP2, CTH, CTHRC1, CTIF, CTNNA1, CTNNB1, CTNS, CTSB, CTSD, CTSH, CTSO, CUL3, CXADR, CXCL10, CXCL11, CXCL3, CXCL6, CXCL8, CXCL9, CYB5A, CYGB, CYP17A1, CYP1B1, CYP27B1, CYP3A4, CYP3A5, CYP7B1, CYP8B1, CYSLTR2, DAB2, DAD1, DAGLB, DAZ1, DBI, DCAF5, DCLK2, DCT, DCUN1D1, DCUN1D3, DDHD2, DDR2, DDX11, DDX46, DEFA3, DEFB118, DET1, DEUP1, DGKA, DGKD, DGKZ, DHCR7, DHPS, DHX40, DIABLO, DKK1, DLAT, DLG1, DLGAP5, DLX1, DLX5, DNAAF10, DNAAF5, DNAH11, DNAI1, DOC2B, DOCK4, DOK7, DPAGT1, DPPA4, DPY19L4, DRD2, DRD3, DRD5, DSCAM, DTD1, DTNBP1, DUSP22, DVL2, DYNLT1, DYSF, E2F1, EARS2, EDEM2, EDNRB, EEA1, EEF1AKMT4-ECE2, EFEMP2, EFNA1, EFNA3, EFNA5, EFNB2, EGLN2, EGR1, EGR2, EHD3, EIF2B4, EIF2S3, EIF4A2, EIF4H, ELANE, ELK1, ELP1, EMD, EMP2, EMP3, EN1, ENO1, ENPP7, ENTPD1, EP300, EPS8, ERBB2, ERBB3, ERBB4, ERCC5, EREG, ERO1A, ERP29, ESRRB, ETS2, EVC, EVC2, EVI5L, EVPL, EXOC4, EXOSC2, EXOSC9, EXT1, EZH2, EZR, F2R, F2RL1, F5, F7, FAM107A, FAM161A, FAM3D, FANCD2, FAS, FAT1, FAU, FBLN5, FBXL16, FBXL17, FBXL4, FBXL7, FCF1, FCGR1A, FCGR3A, FCHO2, FEN1, FERRY3, FGA, FGF10, FGF14, FGF2, FGF20, FGF22, FGF6, FGF8, FGF9, FGFR3, FGL1, FGR, FICD, FIS1, FLCN, FLT4, FMO1, FMR1, FOLR1, FOSL1, FOXA1, FOXC2, FOXF1, FOXO3, FOXO4, FOXP1, FSCN2, FUBP3, FURIN, FUT4, FUT5, FUZ, FXR1, FYN, FZD1, FZD4, FZR1, GABARAP, GABARAPL2, GABPA, GABRA1, GABRA4, GABRA5, GABRA6, GABRB1, GALNT1, GALP, GARIN1A, GATA3, GATA6, GBA1, GBP5, GCLC, GCNT1, GCNT2, GCSAML, GDF2, GDNF, GDPD2, GFAP, GFER, GFI1, GGA3, GH1, GHRL, GID4, GIGYF2, GJB6, GJD3, GJD4, GLRA1, GLUL, GNA11, GNA12, GNAI2, GNAS, GNG11, GNG5, GNL3, GOLGA4, GOLGA8O, GP1BA, GP1BB, GPBAR1, GPC3, GPER1, GPKOW, GPR174, GPR68, GPS2, GPX3, GPX4, GRB2, GRIA1, GRIA3, GRIK2, GRIK3, GRIN1, GRIN2A, GRIN2B, GRIN2C, GRIN3B, GRIP2, GRK1, GRM5, GRN, GSK3B, GSN, GSR, GSTM4, GUCA1C, GUCA2B, H1-0, H2AC16, H2AC4, H2AX, H2BC10, H2BC12, H2BC15, H2BC17, H2BC6, H2BC8, H3-3B, H3C1, H3C14, H3C2, H3C3, H3Y1, H4C12, H4C13, H4C9, HABP4, HAMP, HAPLN1, HAUS2, HAUS6, HCK, HCRTR1, HDAC1, HDAC2, HDAC7, HDHD5, HECTD2, HES5, HEXA, HEYL, HGF, HIC1, HK1, HLA-A, HLA-DQA1, HLA-DRB1, HLA-DRB3, HLA-E, HLX, HMGB1, HMGB2, HMGCL, HMGCS2, HMX2, HNF1B, HNRNPC, HNRNPU, HOMER1, HOXA5, HOXB4, HOXD10, HPCA, HPN, HPRT1, HR, HRH1, HRH3, HSD17B1, HSD17B12, HSD17B7, HSF1, HSP90AB1, HSPA14, HSPA1A, HSPA1B, HSPA2, HTR1A, HTR1B, HTT, HYAL1, HYAL3, ID4, IFIT5, IFNA13, IFNA7, IFRD1, IFT43, IFT57, IFT80, IHH, IL10, IL12A, IL12B, IL13, IL16, IL17RB, IL17RC, IL18, IL18R1, IL1B, IL1R1, IL2, IL20, IL22, IL24, IL33, IL36B, IL4, ILRUN, INIP, INPP5B, INS, INSR, INTS1, INTS13, IP6K3, IREB2, IRS2, IRX2, IRX3, ISYNA1, ITCH, ITGA11, ITGA3, ITGA4, ITGAM, ITGAV, ITGAX, ITGB5, ITGB7, ITPR1, JAGN1, JAK2, JCAD, JCHAIN, JSRP1, KARS1, KASH5, KAT2A, KAT6B, KCNA5, KCNB1, KCNC4, KCNE2, KCNG3, KCNIP3, KCNJ2, KCNK18, KCNQ1, KCNQ2, KCNS3, KCNT1, KDM1A, KDM4C, KDR, KHDC3L, KICS2, KIF13B, KISS1, KIT, KLC3, KLF3, KLK7, KLRD1, KMT5B, KNG1, KNL1, KPNB1, KRAS, KRT18, KRT78, KRT81, KRT85, KRTAP10-9, KRTAP12-1, KRTAP21-1, KRTAP5-4, L1CAM, LAMP1, LAMP2, LAMP5, LARP1, LARS1, LATS1, LCE3A, LCP2, LDB1, LDLR, LDLRAP1, LEMD2, LEP, LEPR, LEPROT, LFNG, LGR4, LHB, LIG3, LILRB3, LLGL1, LMNA, LMOD1, LOC102723407, LOC102724159, LRP3, LRPAP1, LRRC14, LRRC25, LRRC26, LRRC32, LRRC52, LRWD1, LTA, LUC7L, LYN, LYPD6, LYPLAL1, LYZ, LYZL1, MACROH2A2, MAD2L1, MADCAM1, MAGED1, MAGI1, MAN1A1, MAOB, MAP1B, MAP2K5, MAP2K6, MAP3K20, MAP4K1, MAP6, MAPK1, MAPK14, MAPK3, MAPK8, MAPKAP1, MAPKAPK2, MAPRE1, MAPRE3, MARCHF7, MBL2, MBTD1, MCL1, MCOLN2, MCU, MDC1, MDFIC, MDK, MECP2, MED14, MED30, MEF2A, MEGF10, MEOX2, METTL21C, METTL3, MFHAS1, MFN2, MGAT1, MID1IP1, MIXL1, MKKS, MLH1, MLST8, MMP14, MMP3, MMS19, MOB3A, MPIG6B, MPV17L2, MRAP, MREG, MRPL32, MRTO4, MS4A1, MS4A2, MSH2, MSMO1, MSTN, MT-ATP6, MT2A, MTM1, MTMR4, MTNR1B, MTOR, MUC1, MUC21, MYBPC3, MYBPH, MYF5, MYH14, MYH15, MYH9, MYL2, MYL7, MYO15A, MYO18B, MYOC, MYOCD, MYOD1, MYOZ1, NAB2, NAIP, NANOS2, NAPB, NAT10, NAT8, NAXE, NCAPG2, NCCRP1, NCDN, NCF1, NCF2, NCF4, NCKAP1L, NCOR1, NDUFA10, NDUFA9, NDUFAB1, NDUFB3, NDUFB4, NDUFS1, NDUFS6, NEDD4L, NEDD9, NEURL1B, NEUROD1, NEUROD6, NFATC4, NFE2L2, NFIB, NFYC, NGB, NGFR, NKIRAS2, NKX2-1, NKX2-5, NLGN3, NLGN4X, NLK, NLRC3, NOC2L, NOG, NOS2, NPAT, NPC1, NPSR1, NPTN, NQO2, NR1H4, NR4A1, NR4A2, NR5A1, NRP2, NTF3, NTN1, NTN5, NTRK1, NTRK2, NTSR2, NUCKS1, NUDCD3, NUDT9, NUP58, NUSAP1, NXF2, OC90, ODAD1, ODAD4, ODC1, ODF4, OGDH, OGN, OLFM3, OMA1, OPRL1, OPRM1, OPTC, OR10A7, OR10J5, OR1S1, OR2F2, OR2Y1, OR4D6, OR4N2, OR4S1, OR52K2, OR5B17, OR5D18, OR5T2, OR9Q1, ORC1, ORMDL3, OSBP, OSBPL8, OTULIN, OXCT1, OXSR1, P2RX7, P2RY1, P2RY4, P2RY6, PACSIN3, PADI3, PAK1, PAPSS1, PARK7, PARN, PARP1, PARS2, PARVA, PAX6, PCDH8, PCDHA2, PCDHB2, PCK2, PCYT1B, PDCD10, PDCD1LG2, PDCL, PDGFA, PDGFD, PDGFRA, PDK4, PDPK1, PDZK1, PEA15, PEBP1, PELI1, PERP, PEX14, PEX3, PF4, PFKFB2, PGAM1, PGF, PGR, PHLDA2, PID1, PIGC, PIGT, PIGW, PIGX, PIK3C2A, PIK3CA, PIK3CD, PIK3CG, PIK3R1, PIK3R2, PIK3R3, PIK3R4, PIK3R6, PINK1, PIP4P1, PIRT, PITPNM3, PIWIL1, PIWIL4, PKHD1, PKIB, PKLR, PKM, PKN1, PLA1A, PLA2G10, PLA2G3, PLAT, PLCG1, PLD6, PLEC, PLN, PLPP1, PLPP6, PLPPR4, PLXDC1, PLXNB1, PMAIP1, PML, PMS2, PNPLA1, POLR2J3, POLR2L, POM121, PPARA, PPARG, PPARGC1B, PPEF2, PPM1F, PPP1CA, PPP1R16B, PPP1R3B, PPP2R1A, PPP3CA, PPP3CB, PPP6R1, PRC1, PRDM16, PRDM4, PRDM5, PRICKLE1, PRKAA2, PRKACA, PRKCA, PRKD2, PRM2, PRMT1, PRMT7, PROCR, PROX1, PRR14, PSD, PSEN1, PSENEN, PSMA3, PSMB10, PSMB3, PSMD1, PSMD10, PSMD6, PSME1, PTAFR, PTCD1, PTGER4, PTGS2, PTH, PTH2R, PTHLH, PTK2B, PTPMT1, PTPN1, PTPN11, PTPN6, PTPRA, PTPRC, PTPRD, PTPRJ, PTPRM, PTPRO, PVR, PXDN, PYHIN1, QNG1, RAB26, RAB32, RAB38, RAB3D, RAB3GAP1, RAB41, RAB7A, RAB8B, RAC1, RACK1, RAF1, RANBP2, RAP1GAP2, RARA, RARG, RARS1, RASA3, RASSF9, RB1, RBFOX2, RBM4, RBP1, RBP4, RBPJ, RC3H1, RDX, REEP3, RELN, REST, RGMA, RGPD1, RGS2, RHAG, RHCG, RHOA, RHOB, RHOD, RHOU, RICTOR, RILPL2, RIPK2, RIPK3, RMI1, RMI2, RNF123, RNF145, RNF146, RNF180, RNF19A, RNF31, RNF6, RNF8, ROCK1, ROMO1, ROR1, RORA, RPH3A, RPL11, RPL13, RPL15, RPL24, RPL28, RPL6, RPS16, RPS20, RPS26, RPS3, RPS3A, RPS6KB1, RPS7, RRAD, RRAGC, RRAS2, RS1, RSAD2, RTF1, RTN1, RUVBL1, RUVBL2, RXRA, RYR1, RYR2, S100A9, S100B, S1PR1, SAFB, SALL1, SAMD4A, SAV1, SCD, SCLT1, SCN1B, SCN5A, SCNN1D, SCNN1G, SCRIB, SCTR, SDF4, SDK1, SDSL, SELENOT, SELENOW, SEM1, SEMA4C, SEMA5B, SEPTIN5, SERPINA10, SERPINB6, SERPIND1, SERPINE1, SERPINE2, SERPINF2, SESN2, SETD6, SETMAR, SF3B2, SF3B5, SF3B6, SFN, SFPQ, SFRP2, SFRP4, SGCE, SGK1, SGO2, SH2B1, SH3GL2, SH3KBP1, SH3RF2, SH3YL1, SHANK2, SHC1, SHC3, SHH, SHOX2, SHPK, SHPRH, SIRT1, SIRT2, SIRT7, SKA2, SKI, SLA, SLA2, SLAMF1, SLAMF6, SLAMF8, SLC10A7, SLC12A2, SLC12A3, SLC13A5, SLC19A1, SLC1A1, SLC1A7, SLC22A17, SLC22A4, SLC25A41, SLC25A52, SLC25A6, SLC26A11, SLC26A7, SLC27A1, SLC27A4, SLC29A1, SLC2A1, SLC2A10, SLC2A12, SLC2A9, SLC30A10, SLC30A3, SLC35C1, SLC37A2, SLC38A2, SLC44A4, SLC5A3, SLC6A8, SLC7A1, SLC9A1, SLC9B2, SLIT2, SLITRK5, SLX1A, SLX1B, SLX4, SMAD1, SMAD2, SMAD5, SMAD7, SMARCA4, SMARCAL1, SMARCC1, SMARCC2, SMARCD1, SMC1B, SMG5, SMPD1, SMPD2, SNAP23, SNCA, SNCB, SNRPN, SNW1, SNX19, SOD1, SORD, SORL1, SOSTDC1, SOX11, SOX30, SPAAR, SPAM1, SPEF1, SPESP1, SPHK2, SPIRE2, SPOCD1, SPPL2B, SPTA1, SPTBN1, SPX, SRC, SRGAP2C, SRR, SSBP1, STAP1, STAT3, STAT5B, STAU1, STIL, STIM2, STK39, STK4, STMN2, STRAP, STX3, STX5, STX7, STXBP1, STXBP3, STXBP6, SWAP70, SYCN, SYDE2, SYK, SYNPO, SYP, SYT3, SYT9, SYTL4, TACR3, TAF1, TAF12, TANC1, TANC2, TARM1, TAT, TBC1D3B, TBK1, TBX21, TBX3, TCF15, TCF19, TCF7L2, TCIM, TDP2, TEK, TENT5A, TENT5B, TERB1, TERF1, TESK1, TET1, TFCP2L1, TFF1, TGFB1I1, TGFB2, TGFBR2, TGFBRAP1, TH, THBS1, THOC2, THTPA, THUMPD3, TIFAB, TIGAR, TIMM13, TJP1, TK2, TLK2, TLN1, TMEFF2, TMEM132E, TMEM176B, TMEM201, TMEM38A, TMEM67, TMOD1, TMPRSS12, TNF, TNFRSF21, TNN, TNNI3K, TNRC6B, TOGARAM1, TOLLIP, TOMM70, TONSL, TOR4A, TP53, TPBG, TPH1, TPP1, TPSD1, TRAK1, TRAPPC8, TRARG1, TREM2, TRERF1, TRIM2, TRIM32, TRIM40, TRIM44, TRIM6, TRMT5, TRMT61B, TRPA1, TRPV1, TRPV4, TRPV6, TSC1, TSEN34, TSLIG3B, TSPO, TSSK4, TSSK6, TTC36, TTLL5, TUBA4B, TUBA8, TUBB6, TULP3, TVP23C, TWSG1, TYK2, TYRO3, UBA52, UBB, UBC, UBE2C, UBE2L3, UBE2V1, UBR5, UCHL3, UCN3, UGT1A1, UGT1A6, UGT1A8, UGT2B10, USP37, USP39, UTP4, VAMP7, VAPB, VAV1, VAX1, VAX2, VCAM1, VCP, VDR, VEGFA, VEGFC, VIL1, VNN1, VPS33A, WAS, WASF3, WASL, WDR18, WDR41, WDR48, WFDC10B, WFDC12, WFDC13, WFS1, WHAMM, WIPI1, WNT10B, WNT2, WNT3, WNT5A, WNT9B, WRN, XBP1, XPR1, XRCC6, XRN1, YBEY, YTHDF1, YWHAB, YWHAE, YWHAQ, ZBTB10, ZDHHC8, ZFAND2B, ZFP91, ZFYVE28, ZHX1, ZIM3, ZNF141, ZNF404, ZNF441, ZNF541, ZNF586

Column: mmc5.xlsx-h_all_v2022_1_Hs_symbols-Unnamed_125
Genes (1510): AAAS, ABAT, ABCA5, ABCB4, ABCC6, ABCD2, ABCG2, ABHD17B, ABHD3, ABI2, ABITRAM, ABL1, ABL2, ABRAXAS1, ACAA1, ACACA, ACLY, ACOT12, ACTA2, ACTC1, ACTG1, ACTL6A, ACTN4, ADAM15, ADAM17, ADAMTS1, ADAMTS18, ADAMTSL5, ADCY5, ADCY8, ADD1, ADH7, ADIPOQ, ADM, ADORA2B, ADPRHL1, ADRA1A, ADRA2A, ADRA2C, ADRB1, AFG2A, AFG2B, AGER, AGTR1, AHCTF1, AHR, AIF1, AIFM1, AIFM3, AKAP13, AKAP4, AKAP5, AKT1, AKT2, AKT3, ALDH1A3, ALOX15, ALPK2, AMHR2, AMOT, AMOTL1, ANGPTL3, ANGPTL8, ANKRD26, ANKRD27, ANO6, ANTKMT, ANXA1, ANXA2, AP2M1, AP3S1, AP4S1, APC, APLF, APOA2, APOBEC3F, APOC3, APOLD1, APPL1, APPL2, AQP1, AQP11, AR, AREG, ARHGAP45, ARHGAP6, ARHGEF17, ARK2N, ARL8B, ARLN, ARMC9, ARRB1, ARRB2, ARRDC3, ARV1, ASAH2B, ASAP3, ASNS, ATF2, ATF3, ATF6, ATF7, ATF7IP, ATG2B, ATM, ATP1B1, ATP2A1, ATP2B1, ATP2B3, ATP5F1A, ATP5MF, ATP6AP1, ATP6V0B, ATP6V0D2, ATP6V0E1, ATP6V1C1, ATP6V1E1, ATPSCKMT, ATXN7, AURKA, AURKC, AVPR1A, AZIN2, B3GALT2, B3GAT2, B3GAT3, B3GNT5, BAD, BAP1, BAX, BAZ2A, BBS1, BBS7, BBS9, BCAN, BCAR1, BCAS1, BCAS2, BCL10, BCL11A, BCL11B, BCL2, BCL6, BCL7C, BCR, BDKRB1, BDNF, BGN, BID, BLOC1S6, BMP4, BMP5, BMP7, BMP8A, BOD1, BPTF, BRAT1, BRMS1L, BSCL2, BST1, BTBD7, BTC, BUB1B, C14orf39, C1GALT1C1, C1QTNF1, C2CD3, C4A, C9orf72, CACNA1F, CACNA1H, CACNB3, CAD, CADM3, CALM1, CALM3, CALU, CARD10, CARD8, CASP3, CASP5, CASP6, CATSPER1, CATSPERT, CAV1, CAV3, CCDC186, CCDC24, CCDC87, CCDC88A, CCL19, CCL2, CCN3, CCNE2, CCNH, CCNT2, CCR4, CCR7, CD109, CD14, CD177, CD33, CD34, CD4, CD46, CD80, CDC20, CDC42EP5, CDC42SE1, CDC50A, CDC6, CDCA8, CDHR3, CDK1, CDK12, CDK5, CDK5RAP2, CDKL5, CDKN2B, CEACAM1, CEBPD, CEBPE, CELA3B, CENPI, CENPO, CEP44, CEP78, CFAP54, CFL1, CHD3, CHGA, CHKA, CHMP4B, CHN2, CHODL, CHP2, CHRM1, CHRNB2, CHUK, CIART, CISD3, CKLF, CLASP2, CLCF1, CLCN2, CLCN5, CLDN3, CLUH, CMTM3, CNOT7, CNTF, CNTN1, COL1A1, COL4A2, COL4A3, COL5A1, COL5A3, COMMD4, COMMD7, COPG1, COX5B, COX6A2, CPA1, CPAP, CPT2, CR2, CRACR2A, CRB3, CRBN, CREB3L4, CRIP1, CRLF2, CSF1, CSF1R, CSF2, CSF3, CSNK1A1, CSNK2B, CST6, CSTF3, CTHRC1, CTNNA3, CTNNB1, CTNND1, CTSG, CTSS, CTTN, CX3CL1, CX3CR1, CXCL10, CXCL11, CXCL13, CXCL5, CXCL8, CXCR4, CYB5R2, CYCS, CYLD, CYP11A1, CYP19A1, CYP21A2, CYP26C1, CYP3A7, DAB2IP, DAD1, DAG1, DAPK1, DAZL, DBNL, DCAF12, DCANP1, DCDC2B, DCLK1, DCT, DDI2, DDRGK1, DDX47, DEFA4, DENR, DERA, DGKB, DGKE, DGKQ, DHX15, DHX37, DICER1, DIO2, DKK1, DLD, DLG3, DLGAP3, DLX2, DLX6, DMAP1, DMBX1, DNAAF1, DNAJC6, DOC2A, DOC2B, DOCK10, DOK6, DRD4, DROSHA, DRP2, DTNB, DUSP1, DVL3, DYNC2I1, DYNC2LI1, DYNLT1, E2F7, E4F1, EDN1, EFNA5, EFNB1, EFNB2, EFNB3, EGFR, EGLN3, EGR1, EIF2AK1, EIF2B3, EIF2S1, EIF4ENIF1, EIF5A2, ELANE, ELOVL5, ELP2, EMILIN1, EMP2, EN2, ENO2, ENO3, ENPEP, EP400, EPAS1, EPB41, EPB41L5, EPC1, EPDR1, EPHA2, EPHA4, ERBB4, ERCC6, EREG, ESR1, ESRRG, ETNK2, ETS2, ETV1, ETV6, EVX1, EXOC1L, EXOSC3, EXOSC4, EXT1, F2, F2RL1, F9, FAAH, FAAH2, FADD, FAM107A, FAM209A, FAP, FARP1, FASLG, FASTKD3, FBF1, FBN1, FBP2, FBXL16, FBXO38, FBXO7, FBXW7, FCER1G, FCGR2B, FCN3, FEM1A, FEN1, FGB, FGF23, FGF5, FGF8, FGFBP1, FGFR1, FGFR4, FH, FHIT, FIBP, FIMP1, FKBP11, FLNA, FLRT3, FMO2, FMR1, FN1, FOXA1, FOXD1, FOXE1, FOXH1, FOXL2, FOXO3, FOXP1, FOXP3, FRS2, FRZB, FUCA1, FUNDC1, FURIN, FUT5, FUT7, FXN, FZD1, FZD10, FZD4, FZD9, G6PD, GABBR2, GABRA1, GABRA2, GABRA5, GABRA6, GABRB1, GABRB2, GAK, GALNT2, GAPDH, GAPDHS, GAS6, GATA1, GATA2, GBA1, GBF1, GBP5, GBX2, GCG, GCH1, GCSAM, GDF15, GDF2, GDF7, GDI1, GFPT2, GGNBP2, GGTA1, GHRL, GHSR, GIT1, GJA1, GJD4, GK, GLA, GLI2, GLP1R, GLRA2, GLYR1, GMNC, GNA12, GNAI1, GNB1, GNB1L, GNB2, GNB3, GNG7, GNL1, GOLGA8H, GOLGA8Q, GON7, GORASP2, GOT1, GP1BA, GP5, GP6, GPAA1, GPM6A, GPM6B, GPR149, GPR150, GPR25, GPR65, GPS2, GPX1, GREM1, GRIA4, GRIK3, GRIN1, GRIN2A, GRIN2C, GRIN3A, GRIPAP1, GRM1, GRN, GSS, GSTO1, GSTP1, GTF3C5, GUCA1ANB-GUCA1A, GUCY2C, H2AC1, H2AC14, H2AC17, H2AX, H2BC11, H2BC14, H2BC15, H2BC4, H2BC6, H3C11, H3C3, H3C6, H3C8, H4C1, H4C5, H4C6, H4C9, HACD1, HAMP, HAND1, HAS2, HAUS5, HAVCR2, HCLS1, HCN2, HCN3, HCRTR2, HDAC1, HDAC2, HDAC3, HDAC8, HDGFL2, HEG1, HEPACAM, HES1, HES5, HFE, HHEX, HIPK2, HLA-A, HLA-B, HLA-DMA, HLA-DQA2, HLA-DRB3, HLA-DRB4, HLA-F, HLA-G, HMCES, HMGB1, HNF4A, HNRNPA1, HNRNPD, HNRNPUL1, HORMAD2, HOXA13, HOXA5, HOXB5, HOXD9, HPN, HRAS, HRC, HRG, HS3ST5, HSD17B10, HSF1, HSP90AA1, HSPA13, HSPA1B, HSPA2, HSPA8, HSPB1, HTR2A, HYAL2, HYCC2, IFNA14, IFNA8, IFNK, IFNLR1, IFT22, IFT27, IFT54, IGF1, IGF2R, IKBKB, IKBKE, IL12A, IL12RB1, IL17RA, IL1A, IL1B, IL20, IL23A, IL23R, IL37, IL4, IL4R, ILDR2, ILK, IMPG2, INHA, INO80D, INPP5D, INPP5E, INPP5K, INSIG1, INSL6, INSRR, INTS6L, IQANK1, IQGAP3, IREB2, IRS2, ISG15, ITGA4, ITGA6, ITGAV, ITGB1, ITGB3, ITGB6, ITPKB, ITPKC, ITPR2, JADE3, JAG1, JAK3, JUP, KANSL1, KANSL2, KAT14, KBTBD7, KCNB1, KCNIP2, KCNIP3, KCNJ10, KCNN4, KCNQ3, KDELR2, KDM3A, KDM6B, KGD4, KHDC3L, KHK, KIF17, KIF22, KIF7, KIFC2, KIR2DL4, KIT, KLC3, KLF4, KLHL22, KLHL24, KMT5B, KNL1, KPNA2, KPTN, KRAS, KRT1, KRT79, KRT86, KRTAP10-1, KRTAP5-10, KRTCAP2, KY, L1CAM, LACC1, LAMB1, LAMP2, LAMP5, LAMTOR4, LARGE2, LARP1, LATS1, LAYN, LCE2C, LCE3B, LCK, LDHC, LDHD, LDLRAD4, LEF1, LEFTY2, LEP, LFNG, LGALS9, LHCGR, LHX3, LHX5, LILRA3, LIMCH1, LIMK1, LIN7B, LIPH, LMNA, LMO3, LMOD2, LMOD3, LMTK3, LOC102723407, LOC102724159, LONP1, LPAR1, LPO, LRIG1, LRRC30, LRRC45, LRRC8E, LSM1, LSM7, LSS, LTB, LTBP2, LTBP4, LUC7L3, LXN, LZTS1, MAFB, MAK, MAN2A2, MAOB, MAP1B, MAP1LC3C, MAP4, MAPK14, MAPK3, MAPK8, MAPK8IP2, MAPK9, MAPT, MARCHF7, MARF1, MARK2, MARS2, MAT1A, MAVS, MCFD2, MED19, MED29, MEF2C, MEGF11, MESP1, MET, METAP1, METTL16, METTL21C, MFSD12, MICALL1, MID1IP1, MINAR1, MOS, MOV10, MPC2, MRAS, MRE11, MROH2B, MRPL11, MRPS7, MSH6, MSI2, MT-ATP8, MT3, MTERF1, MTERF4, MTF2, MTHFD2L, MTMR3, MTNR1B, MTOR, MTRF1, MUC17, MVP, MYC, MYD88, MYH10, MYH6, MYH7, MYH9, MYL3, MYLK4, MYO18A, MYO19, MYO9B, MYOC, MYSM1, NAA30, NAE1, NALCN, NARS1, NCBP3, NCF4, NCKAP1L, NCOA6, NCOR1, NDEL1, NDFIP1, NDST3, NDUFA10, NDUFA5, NDUFAB1, NDUFAF2, NDUFB11, NDUFB5, NDUFB9, NDUFC2, NDUFS2, NDUFS3, NECTIN1, NEDD4L, NEK7, NETO1, NEUROD1, NEUROG1, NF1, NFAM1, NFKB1, NGFR, NHLRC1, NIBAN2, NID2, NIPAL1, NIPBL, NKAPL, NKIRAS1, NKX1-1, NKX3-1, NKX3-2, NLGN2, NLK, NLN, NLRP2B, NLRP3, NLRP5, NOG, NOL3, NONO, NOS1AP, NOS3, NOSTRIN, NOTCH1, NOX4, NPBWR2, NPFF, NPFFR1, NPM1, NR0B1, NR1H4, NRG1, NRP1, NSMCE2, NSUN2, NTN1, NTN5, NTNG1, NUDT11, NUDT12, NUDT15, NUP35, NUP50, NWD1, NXN, OAT, OBSCN, OCEL1, OCLN, ODAD3, OGN, OGT, OPRM1, OR10Q1, OR1E1, OR4D11, OR4K14, OR4M1, OR51F1, OR5AS1, OR5B21, OR5P2, OR6T1, OR9Q2, ORC2, OSBP, OTX1, OXCT1, P2RX7, P2RY1, P2RY6, P3H1, PABIR1, PADI1, PAK1, PAK2, PARG, PARK7, PARP1, PARVA, PARVB, PATL2, PBLD, PCDH9, PCDHA1, PCSK1, PCSK6, PCSK9, PCYOX1, PDCD10, PDCD4, PDE4DIP, PDGFA, PDGFB, PDGFRA, PDGFRB, PDHB, PDIA6, PDLIM5, PDPK1, PELI3, PER1, PF4V1, PFKFB3, PFKL, PFN1, PGAP4, PGF, PGLYRP1, PGLYRP2, PGM1, PHF8, PHGDH, PHIP, PHLDB1, PICALM, PID1, PIF1, PIGF, PIK3C3, PIK3CB, PIK3CD, PIK3CG, PIK3R2, PIK3R3, PIK3R6, PIP4K2B, PKD1, PKD1L3, PKD2, PKP1, PLA2G1B, PLA2G2C, PLA2G2D, PLA2G3, PLA2G4A, PLA2G6, PLA2R1, PLAA, PLCB1, PLCE1, PLCG1, PLCG2, PLEKHG5, PLEKHM2, PLK1, PLK3, PLPP3, PLS1, PLXDC2, PLXNA1, PLXNB2, PMS2, PNLIPRP2, PNPT1, POLD1, POLE, POLE3, POLR1B, POLR3A, POMC, POR, POT1, POU4F2, PPARA, PPARD, PPARG, PPARGC1A, PPCS, PPIA, PPM1J, PPP1CB, PPP1R3G, PPP2CB, PPP3CA, PPP3CB, PPP3CC, PPWD1, PRAMEF9, PRAP1, PRDM14, PRDM4, PRDM9, PRDX1, PRDX2, PREX1, PRKAG3, PRKAR1B, PRKCA, PRKCD, PRKCH, PRKCQ, PRKN, PRLR, PRM3, PRNP, PROM1, PRORP, PRPF8, PSEN1, PSENEN, PSMA8, PSMB10, PSMB6, PSMC2, PSMC3IP, PSMD13, PSME3, PTCH1, PTEN, PTF1A, PTGS2, PTH1R, PTK2B, PTN, PTPN22, PTPN6, PTPRB, PTPRC, PTPRE, PTPRS, PTTG1, PYCR3, PYDC1, PYHIN1, QARS1, RAB3A, RAB5A, RAB7B, RABGAP1, RAC1, RAC2, RAD1, RAD17, RAD21L1, RAD54B, RAD54L2, RAF1, RANBP17, RAP2B, RAPGEF6, RARS1, RASEF, RASGRP4, RAX, RBM10, RBM22, RBM24, RBMX, RBPJ, RBX1, RC3H1, RDH16, REEP3, RELA, RELT, RERG, REST, RET, RETN, REXO2, RFC4, RFLNA, RFX3, RGCC, RGN, RHOB, RICTOR, RILPL2, RIMS2, RIPK1, RIPK3, RNF111, RNF13, RNF146, RNF19B, RNF217, RNF34, RNF6, ROBO1, ROCK1, ROM1, ROR1, ROR2, RORA, RP1L1, RPL29, RPL37, RPL4, RPLP2, RPS15A, RPS17, RPS21, RPS6KB2, RPS8, RPSA, RPTN, RPTOR, RPUSD4, RRAGC, RRM2, RS1, RTN2, RTN4, RTN4R, RTN4RL1, RUVBL1, RUVBL2, RXFP3, RYR2, RYR3, S100A10, S100A6, SAMHD1, SAP30BP, SART3, SC5D, SCN10A, SCN1A, SCN1B, SCN2B, SCN5A, SCNN1G, SCP2, SCRIB, SCT, SCX, SDC1, SDHC, SEC13, SEC14L3, SEC24C, SEM1, SEMA3E, SEMA5B, SENP3, SEPTIN4, SERPIND1, SERPING1, SETD5, SETDB2, SETX, SFN, SFRP1, SFRP2, SFRP4, SFRP5, SGK1, SGMS2, SGO1, SH2D2A, SHANK2, SHARPIN, SHC1, SHC2, SHC3, SHISA6, SHLD3, SHOC2, SIGIRR, SIRPA, SIRT1, SIRT2, SIRT7, SIX5, SKA1, SKA3, SKP1, SLC11A1, SLC12A3, SLC12A4, SLC12A8, SLC12A9, SLC15A3, SLC16A12, SLC16A13, SLC16A3, SLC16A9, SLC18B1, SLC1A3, SLC25A1, SLC25A26, SLC25A41, SLC25A42, SLC26A9, SLC2A2, SLC30A4, SLC36A3, SLC45A3, SLC4A1, SLC4A4, SLC4A5, SLC5A10, SLC5A12, SLC5A2, SLC5A4, SLC6A19, SLC6A20, SLC6A4, SLC6A9, SLC7A6OS, SLC7A8, SLC8A2, SLC9A1, SLC9A2, SLC9B2, SLCO4A1, SLIT2, SLITRK1, SLN, SMAD2, SMAD3, SMAD5, SMAD7, SMARCA4, SMARCB1, SMARCD1, SMARCD2, SMG7, SMO, SMOC1, SMYD3, SNCA, SNRPC, SNTA1, SNW1, SNX1, SNX18, SNX27, SNX30, SNX6, SOAT1, SOAT2, SOCS6, SOD2, SOHLH1, SOSTDC1, SOX1, SPA17, SPATA22, SPDL1, SPDYE1, SPINK4, SPINT1, SPIRE2, SPOCK2, SPOCK3, SPTA1, SPTAN1, SPTBN1, SPTBN2, SPTLC2, SRC, SRPK2, SRSF5, SSH3, ST8SIA6, STAP1, STAT2, STAT6, STAU2, STK3, STK38, STN1, STOX1, STRA8, STX17, STX1B, STX7, STX8, STXBP2, SURF4, SUSD4, SV2C, SWAP70, SYNGR4, SYT1, TAC4, TACR2, TAF7, TAOK2, TASL, TBC1D3C, TBC1D9, TBCK, TBX20, TBX21, TCAP, TCERG1, TCF21, TCF23, TCP1, TCP11, TDG, TDO2, TDRD12, TEK, TELO2, TENT5B, TERF2, TFB2M, TGFA, TGFB1, TGFB3, THBD, THBS1, THOC2, THY1, TIMM10, TIMP1, TJP2, TKT, TKTL1, TLK2, TLX2, TMEFF2, TMEM120A, TMEM182, TMEM53, TMEM59, TMEM9, TMOD4, TMPRSS2, TMTC2, TNF, TNFAIP3, TNFAIP8, TNFSF11, TNFSF13, TNFSF4, TNR, TOGARAM1, TOLLIP, TOMM20, TOMM5, TOMM70, TP53, TP63, TPCN2, TPPP, TPR, TRA2B, TREM2, TREX1, TRH, TRIB3, TRIL, TRIM31, TRIM32, TRIM6, TRIM63, TRIM8, TRIO, TRIP12, TRIP13, TRMT9B, TRPM7, TRPV2, TRPV3, TRPV4, TSC1, TSG101, TSKU, TSPO, TST, TTC12, TTC36, TTI1, TTPA, TTYH2, TUBA3C, TUBAL3, TUBB1, TUBB3, TUBG2, TWSG1, TYRO3, UBB, UBE2C, UBE2J2, UBE2K, UBQLN1, UCHL5, UFD1, UFL1, UGCG, UGT1A1, UGT1A10, UGT1A3, UGT1A5, UGT2B15, ULK1, UROS, USB1, USO1, USP1, USP14, USP43, USP44, USP6NL, UVRAG, VAPA, VARS1, VASN, VAX1, VEGFA, VEGFD, VIL1, VPS18, VPS33B, VPS37B, VPS50, VRK1, VSIR, VTN, VWF, WASF1, WASHC2C, WBP2, WDR11, WDR82, WDR91, WDTC1, WNK1, WNT1, WNT11, WNT5A, WNT7A, WRN, WT1, WWC1, WWOX, WWP1, WWP2, XCL1, XK, XPA, XRCC2, YIPF2, YWHAB, YWHAE, YWHAH, YWHAQ, ZBTB16, ZC3H12D, ZFP36L1, ZFP36L2, ZMIZ1, ZNF219, ZNF391, ZNF425, ZNF446, ZNF488, ZNF491, ZSWIM8, ZYX
